Paper: PMC10661355
Gene lists read by software from the paper's tables and supplementary files (Rummagene). Names were converted to human gene symbols, whatever the organism studied; row order is not kept.

Column: mmc1.docx-3-Items
Caption: Multimedia component 1
Genes (8): C2, EN1, EN2, MMP11, SDCBP, SP1, SP2, SP3
